Paper: PMC9973308
Gene lists read by software from the paper's tables and supplementary files (Rummagene). Names were converted to human gene symbols, whatever the organism studied; row order is not kept.

Column: mbio.02296-22-s0006.docx-0-Position_of_A_C
Genes (8): C2, C3, C4A, C5, C6, C7, SEMA4D, TWF1
